Paper: PMC13312707
Source: Rummagene, which extracts columns of genes from supplementary tables. Genes are given as human symbols even where the study used another organism, and not in the table's order.

Column: 12964_2026_2930_MOESM6_ESM.xlsx-Figure2-Figure2C
Genes (2391): A3GALT2, AADACL3, AADACL4, ABCA10, ABCB5, ABCC10, ABCC11, ABCC6, ABCG4, ABCG5, ABCG8, ABHD12, ABHD16A, ACBD4, ACKR1, ACKR2, ACKR4, ACKR5, ACMSD, ADCYAP1R1, ADGRA2, ADGRA3, ADGRB2, ADGRD1, ADGRD2, ADGRE1, ADGRE2, ADGRE3, ADGRF1, ADGRF3, ADGRF4, ADGRF5, ADGRG1, ADGRG2, ADGRG3, ADGRG5, ADGRG6, ADGRG7, ADGRL2, ADGRL4, ADIG, AGER, AGPAT4, AIG1, AJAP1, ALG10, ALKBH5, ALOX5AP, AMIGO1, AMIGO2, ANGPTL8, ANKLE2, ANKRD29, ANO2, ANO6, ANO7, ANO9, ANTKMT, ANTXR1, APCDD1, APOL1, APOL4, AQP10, AQP12A, AQP12B, AQP3, AQP4, AQP5, AQP7, AQP8, AQP9, AREG, ARHGAP42, ARL10, ARL6IP6, ARLN, ARMCX1, ARMCX2, ARMCX3, ARMCX4, ARMCX6, ARMH3, ARMH4, ARSF, ARSH, ARSK, ARSL, ART3, ASIC1, ASIC5, ATP10A, ATP11B, ATP11C, ATP12A, ATP13A2, ATP13A4, ATP13A5, ATP1A4, ATP1B1, ATP1B2, ATP1B3, ATP1B4, ATP2B1, ATP2B4, ATP2C2, ATP4B, ATP6AP2, ATP8B3, ATP8B4, ATP9A, ATPSCKMT, ATRN, B3GALNT1, B3GALT2, B3GAT2, B3GNT2, B3GNT4, B3GNT5, B4GALT7, BAMBI, BCAM, BEST2, BEST3, BEST4, BLCAP, BOC, BPNT2, BRI3, BRICD5, BRS3, BSND, BST2, BTN1A1, BTN2A2, BTN3A2, BTN3A3, BTNL2, BTNL8, BTNL9, C11orf24, C11orf87, C12orf76, C14orf132, C14orf180, C16orf54, C16orf89, C17orf78, C19orf18, C1QTNF6, C1orf162, C1orf185, C1orf210, C1orf50, C20orf141, C20orf173, C3AR1, C3orf18, C5AR1, C5AR2, C6orf47, C6orf89, C9orf57, CABP7, CACNA1E, CACNA2D4, CACNG2, CACNG3, CACNG4, CACNG5, CACNG6, CACNG7, CACNG8, CADM2, CADM3, CALCRL, CALHM2, CALHM3, CALHM4, CALHM5, CALHM6, CALN1, CAMSAP2, CARD19, CARNS1, CASD1, CATSPER1, CATSPER3, CATSPER4, CATSPERB, CATSPERD, CATSPERE, CATSPERG, CATSPERQ, CBARP, CCDC141, CCDC159, CCDC167, CCDC25, CCDC38, CCDC50, CCDC9B, CCL15, CCL7, CCM2L, CCNJL, CCR10, CCR2, CCR3, CCR4, CCR6, CCR7, CCR8, CCR9, CCRL2, CD101, CD151, CD163, CD163L1, CD164L2, CD1C, CD1E, CD200, CD200R1L, CD22, CD226, CD244, CD248, CD276, CD300A, CD300C, CD300LB, CD300LD, CD300LF, CD34, CD37, CD47, CD53, CD58, CD6, CD69, CD7, CD72, CD79B, CD82, CD83, CD84, CD8A, CD8B, CD96, CD99L2, CDC50B, CDCP1, CDH10, CDH15, CDH17, CDH18, CDH19, CDH20, CDH22, CDH23, CDH24, CDH26, CDH6, CDH7, CDH8, CDH9, CDHR1, CDHR2, CDHR3, CDHR4, CDHR5, CDON, CEACAM18, CEACAM19, CEACAM20, CEACAM21, CEACAM3, CEACAM4, CEACAM6, CEACAM7, CELSR1, CELSR2, CELSR3, CEMIP2, CEND1, CEP120, CFAP47, CFAP61, CFAP65, CHODL, CHST11, CHST15, CHST2, CHST3, CHST9, CIP2A, CKLF, CLCA2, CLCA4, CLCN1, CLCN4, CLCN6, CLCNKB, CLDN1, CLDN10, CLDN11, CLDN12, CLDN15, CLDN16, CLDN17, CLDN18, CLDN19, CLDN2, CLDN20, CLDN22, CLDN23, CLDN24, CLDN25, CLDN6, CLDN7, CLDN9, CLDND1, CLDND2, CLEC12A, CLEC12B, CLEC14A, CLEC17A, CLEC1A, CLEC1B, CLEC2D, CLEC4A, CLEC4C, CLEC4E, CLEC4G, CLEC5A, CLEC6A, CLEC7A, CLEC9A, CLECL1, CLIP4, CLMN, CLMP, CLPTM1L, CLRN1, CLRN2, CLRN3, CLSTN1, CLSTN3, CMKLR1, CMKLR2, CMTM1, CMTM2, CMTM3, CMTM4, CMTM5, CMTM6, CMTM8, CMTR2, CNEP1R1, CNGA2, CNGA3, CNGA4, CNGB1, CNGB3, CNIH3, CNMD, CNNM1, CNNM2, CNNM3, CNPPD1, CNST, CNTFR, CNTNAP1, CNTNAP4, CNTNAP5, COA1, COL17A1, COL23A1, COL25A1, COL9A1, COLEC12, COLQ, CPLANE1, CR1, CR2, CRB1, CRB3, CRELD1, CRHR1, CRHR2, CRLF1, CRLF2, CRTAM, CSMD2, CTAGE1, CTXN1, CTXN2, CTXN3, CX3CL1, CX3CR1, CXCR2, CXCR3, CXCR5, CXCR6, CXorf66, CYB561A3, CYB561D1, CYB561D2, CYBC1, CYP26C1, CYYR1, DCBLD1, DCBLD2, DCHS1, DCHS2, DCST2, DENND4C, DENND5B, DEXI, DGCR2, DHX36, DIO2, DIPK1A, DIPK1B, DISP2, DLG2, DLGAP1, DLK1, DLK2, DMAC1, DPY19L1, DPY19L2, DPY19L3, DPY19L4, DRAM2, DSC1, DSC2, DSEL, DSG1, DSG2, DSG3, DUOX1, DUOXA1, DYNAP, DYSF, EFCAB14, EFNA3, EFNA4, EFNB3, ELAPOR1, ELAPOR2, ELFN1, ELFN2, ELP6, EMB, EMC10, EMCN, EMD, ENDOD1, ENG, ENHO, ENPP5, ENTPD1, ENTPD2, ENTPD3, ENTPD8, ENTREP2, ENTREP3, EOGT, EPDR1, EPGN, EPHX3, EPSTI1, ERMAP, ERMARD, ERVFRD-1, ERVMER34-1, ERVW-1, ESAM, ESYT2, EVA1B, EVA1C, EVC, EVC2, EVI2A, EXD2, F2RL1, F2RL2, F2RL3, FAABTP, FADS6, FAM151A, FAM162B, FAM163A, FAM163B, FAM171A1, FAM174A, FAM174B, FAM174C, FAM180B, FAM209A, FAM209B, FAM234A, FAM234B, FAM241A, FAM24A, FAM24B, FAM3A, FAM3D, FAM81A, FAM8A1, FAM9C, FAT1, FAT2, FAT4, FAXC, FAXDC2, FCAMR, FCAR, FCER2, FCRL1, FCRL3, FCRL5, FCRL6, FCRLA, FER1L6, FGF6, FIBCD1, FIMP1, FITM1, FLRT1, FLRT3, FLVCR1, FLVCR2, FMR1NB, FNDC3B, FNDC4, FNDC5, FNDC9, FOCAD, FPR2, FPR3, FREM2, FRRS1, FRRS1L, FRYL, FUCA2, FUT2, FUT4, FUT5, FUT6, FUT7, FXYD3, FXYD4, FXYD5, FXYD6, FXYD7, FZD2, FZD4, FZD5, FZD9, GAL3ST4, GALNT13, GALNT14, GALNT16, GALNT18, GALNT3, GALNT7, GALNT9, GALR1, GALR2, GALR3, GAPT, GASK1B, GBP1, GBP2, GBP3, GBP7, GCNT2, GCNT3, GDAP1, GDAP1L1, GDPD1, GDPD3, GDPD4, GDPD5, GET1, GFRA3, GGT7, GIMAP2, GINM1, GIPR, GJA10, GJA4, GJA8, GJB3, GJB4, GJB5, GJB6, GJB7, GJC1, GJC2, GJC3, GJD2, GJD3, GJD4, GJE1, GLIPR1, GLIPR1L1, GLIPR1L2, GLT8D2, GOLM1, GOLM2, GP1BB, GP5, GPA33, GPATCH2L, GPBAR1, GPC4, GPM6A, GPM6B, GPR101, GPR12, GPR135, GPR137, GPR137B, GPR137C, GPR139, GPR142, GPR143, GPR146, GPR148, GPR149, GPR15, GPR150, GPR151, GPR152, GPR153, GPR156, GPR157, GPR160, GPR161, GPR162, GPR17, GPR171, GPR173, GPR174, GPR176, GPR179, GPR180, GPR183, GPR19, GPR20, GPR21, GPR22, GPR25, GPR27, GPR3, GPR32, GPR33, GPR34, GPR35, GPR37L1, GPR39, GPR4, GPR45, GPR52, GPR55, GPR6, GPR61, GPR62, GPR63, GPR65, GPR75, GPR78, GPR82, GPR83, GPR84, GPR87, GPR88, GPRC5D, GRAMD1A, GRAMD1B, GRAMD1C, GRAMD2A, GRAMD2B, GRINA, GRIP2, GRPR, GSG1, GSG1L, GTPBP1, GYPA, GYPE, HACL2, HAPLN4, HAS1, HAVCR2, HBD, HBEGF, HBG2, HCAR1, HCAR2, HCAR3, HCN1, HCN3, HCN4, HCRTR1, HCRTR2, HEATR5A, HEPACAM2, HEPHL1, HHATL, HHIP, HHLA2, HIGD1B, HIGD1C, HJV, HLA-DOA, HLA-DPA1, HLA-DPB1, HLA-E, HRCT1, HS3ST2, HS3ST4, HS3ST6, HS6ST2, HTR3B, HTR3C, HTR3D, HTR3E, HYAL4, ICAM2, ICAM4, ICOS, ICOSLG, IFFO1, IFI27L1, IFITM1, IFITM2, IFITM5, IFNK, IFNLR1, IFRD1, IFT140, IGDCC3, IGDCC4, IGFLR1, IGLL1, IGLON5, IGSF1, IGSF11, IGSF3, IGSF5, IGSF6, IGSF8, IGSF9, IGSF9B, IL12RB1, IL12RB2, IL13RA1, IL17RA, IL17RB, IL17RC, IL17RE, IL17REL, IL18R1, IL18RAP, IL1R2, IL1RAP, IL1RAPL2, IL20RA, IL20RB, IL22RA1, IL23R, IL27RA, IL33R, IL36R, IL4R, IL5RA, IL9R, ILDR1, ILDR2, IMPG2, INAFM1, INO80C, INTS5, IQCF1, IRGQ, ITFG1, ITGA1, ITGA10, ITGA11, ITGA7, ITGA9, ITGAD, ITGAE, ITGAM, ITGAX, ITGB6, ITGB7, ITGB8, ITM2C, ITPRIPL1, ITPRIPL2, IZUMO1, IZUMO2, IZUMO3, IZUMO4, JAKMIP2, JAKMIP3, JAM2, JAM3, JAML, KCNA10, KCNA2, KCNA3, KCNA5, KCNA6, KCNA7, KCNB2, KCNC1, KCNC2, KCNC3, KCND1, KCNE3, KCNE4, KCNE5, KCNF1, KCNG1, KCNG4, KCNIP4, KCNJ10, KCNJ13, KCNJ14, KCNJ15, KCNJ16, KCNJ2, KCNJ4, KCNJ9, KCNK10, KCNK13, KCNK15, KCNK16, KCNK17, KCNK18, KCNK4, KCNK5, KCNK7, KCNQ4, KCNQ5, KCNS1, KCNS2, KCNS3, KCNT1, KCNT2, KCNU1, KCNV1, KCNV2, KHDC1, KIAA0319, KIAA1549L, KIR2DL1, KIR2DL3, KIR2DL4, KIR2DS4, KIR3DL3, KIRREL1, KIRREL2, KIRREL3, KISS1R, KLB, KLRB1, KLRC1, KLRC2, KLRC3, KLRC4, KLRD1, KLRF1, KLRG1, KLRG2, KLRK1, KNCN, KREMEN1, KREMEN2, KRTCAP3, LACTBL1, LAG3, LAIR1, LAMP5, LANCL1, LAPTM4B, LARGE1, LDAF1, LDLRAD1, LDLRAD3, LEMD1, LEMD2, LEMD3, LEPR, LGR5, LGR6, LHFPL1, LHFPL2, LHFPL4, LHFPL7, LILRA1, LILRA2, LILRA3, LILRA4, LILRA5, LILRB1, LILRB2, LILRB3, LILRB5, LINGO1, LINGO3, LINGO4, LLPH, LMBR1, LMBRD1, LMBRD2, LNPK, LPAR5, LPAR6, LPCAT2, LRCH1, LRCH3, LRFN2, LRFN3, LRFN4, LRIG1, LRIG2, LRIG3, LRIT2, LRIT3, LRRC15, LRRC19, LRRC25, LRRC3, LRRC32, LRRC37A2, LRRC37A3, LRRC37B, LRRC38, LRRC3B, LRRC3C, LRRC4, LRRC4B, LRRC4C, LRRC52, LRRC53, LRRC55, LRRC66, LRRC8C, LRRC8D, LRRC8E, LRRN1, LRRN2, LRRN4, LRRN4CL, LRRTM1, LRRTM2, LRRTM4, LRTM1, LRTM2, LSAMP, LSMEM1, LSMEM2, LST1, LTAP1, LTB4R, LTB4R2, LTBP2, LY6D, LY6G5C, LY6G6C, LY6G6D, LY9, LYNX1, LYPD1, LYPD3, LYPD5, LYPD6B, LYPD8, LYSET, LYSMD4, LYVE1, MANBAL, MANSC1, MARCO, MARVELD1, MARVELD2, MARVELD3, MAS1L, MBOAT1, MBOAT4, MBOAT7, MC1R, MC3R, MC4R, MC5R, MCAM, MCEMP1, MCHR1, MCHR2, MCOLN2, MCTP2, MCUB, MDGA2, MEGF11, MEGF8, MEGF9, MEST, METTL15, METTL21A, METTL25, METTL2B, MFAP3, MFAP3L, MFRP, MFSD1, MFSD12, MFSD2A, MFSD2B, MFSD6, MFSD6L, MGAT3, MGAT4C, MGAT5, MGAT5B, MIA2, MIGA1, MIGA2, MILR1, MIMS2, MINAR1, MINAR2, MIP, MLANA, MLNR, MMD2, MOSPD1, MOSPD3, MPEG1, MPZ, MPZL1, MPZL3, MRGPRD, MRGPRE, MRGPRF, MRGPRG, MRGPRX1, MRGPRX2, MRGPRX3, MRGPRX4, MS4A10, MS4A12, MS4A13, MS4A14, MS4A15, MS4A18, MS4A3, MS4A4A, MS4A5, MS4A6A, MS4A6E, MS4A7, MS4A8, MTCL3, MTNAP1, MUC12, MUC13, MUC15, MUC21, MUC4, MUCL3, MXRA8, MYADM, MYCT1, MYEOV, MYMK, MYOF, MZT2B, N4BP2L2, NAALADL2, NALF1, NALF2, NBEA, NBPF8, NCAM2, NCEH1, NCMAP, NCR1, NCR2, NCR3, NCR3LG1, NDFIP1, NDST2, NDST3, NDST4, NECTIN1, NECTIN2, NECTIN4, NEGR1, NEMP1, NEMP2, NETO1, NETO2, NFASC, NINJ1, NINJ2, NIPA1, NIPA2, NIPAL1, NIPAL2, NIPAL3, NIPAL4, NKAIN1, NKAIN2, NKAIN3, NKAIN4, NKG7, NKPD1, NLGN2, NLGN3, NLGN4X, NLGN4Y, NLRP6, NMUR1, NMUR2, NNAT, NOX3, NPBWR1, NPBWR2, NPDC1, NPFFR1, NPFFR2, NPTN, NPVF, NPY1R, NPY4R, NPY5R, NRG3, NRG4, NRM, NRXN1, NRXN2, NRXN3, NSG1, NSRP1, NSUN3, NT5DC1, NTN4, NXPE1, NXPE2, OCA2, OCLN, OCSTAMP, ODAD1, ODF4, ODR4, OPALIN, OPN1LW, OPN1MW, OPN1MW2, OPN1SW, OPN3, OPN4, OPN5, OR10A2, OR10A3, OR10A4, OR10A5, OR10A6, OR10A7, OR10AD1, OR10C1, OR10G2, OR10G3, OR10G7, OR10H1, OR10H2, OR10H3, OR10H4, OR10H5, OR10J1, OR10J5, OR10K1, OR10K2, OR10P1, OR10Q1, OR10R2, OR10S1, OR10T2, OR10V1, OR10X1, OR10Z1, OR11A1, OR11G2, OR11H4, OR11H6, OR11L1, OR12D2, OR12D3, OR13A1, OR13C2, OR13C3, OR13C4, OR13C5, OR13C8, OR13C9, OR13D1, OR13F1, OR13H1, OR13J1, OR14A16, OR14C36, OR14I1, OR14J1, OR1A1, OR1A2, OR1B1, OR1C1, OR1D2, OR1D5, OR1E1, OR1E2, OR1F1, OR1G1, OR1I1, OR1J1, OR1J2, OR1J4, OR1K1, OR1L1, OR1L3, OR1L4, OR1L6, OR1L8, OR1M1, OR1N1, OR1N2, OR1Q1, OR1S1, OR1S2, OR2A12, OR2A2, OR2A25, OR2A4, OR2A5, OR2A7, OR2AE1, OR2AG1, OR2AG2, OR2AK2, OR2AP1, OR2AT4, OR2B11, OR2B2, OR2B3, OR2B6, OR2C1, OR2C3, OR2D2, OR2D3, OR2F1, OR2F2, OR2G2, OR2G3, OR2G6, OR2H1, OR2H2, OR2J2, OR2J3, OR2L13, OR2L2, OR2L3, OR2L5, OR2L8, OR2M2, OR2M3, OR2M4, OR2M5, OR2M7, OR2S2, OR2T1, OR2T10, OR2T11, OR2T12, OR2T2, OR2T27, OR2T29, OR2T3, OR2T33, OR2T4, OR2T5, OR2T6, OR2T8, OR2V1, OR2V2, OR2W1, OR2W3, OR2Y1, OR2Z1, OR3A1, OR3A2, OR3A3, OR4A15, OR4A16, OR4A47, OR4A5, OR4B1, OR4C11, OR4C12, OR4C15, OR4C16, OR4C3, OR4C45, OR4C46, OR4C6, OR4D1, OR4D10, OR4D11, OR4D2, OR4D5, OR4D6, OR4D9, OR4E2, OR4F17, OR4F5, OR4F6, OR4K1, OR4K13, OR4K14, OR4K15, OR4K17, OR4K2, OR4K5, OR4L1, OR4M1, OR4M2, OR4N4, OR4N5, OR4P4, OR4Q3, OR4S1, OR4S2, OR4X1, OR4X2, OR51A2, OR51A4, OR51A7, OR51B2, OR51B4, OR51B5, OR51B6, OR51D1, OR51E1, OR51E2, OR51F1, OR51F2, OR51G1, OR51G2, OR51I1, OR51I2, OR51L1, OR51M1, OR51Q1, OR51T1, OR51V1, OR52A1, OR52A5, OR52B2, OR52B4, OR52B6, OR52D1, OR52E2, OR52E4, OR52E6, OR52E8, OR52H1, OR52I1, OR52I2, OR52J3, OR52K1, OR52L1, OR52M1, OR52N1, OR52N2, OR52N4, OR52N5, OR52R1, OR56A1, OR56A3, OR56A4, OR56A5, OR56B1, OR56B4, OR5A1, OR5A2, OR5AC2, OR5AK2, OR5AN1, OR5AP2, OR5AR1, OR5AS1, OR5AU1, OR5B12, OR5B17, OR5B2, OR5B21, OR5B3, OR5C1, OR5D13, OR5D14, OR5D16, OR5D18, OR5F1, OR5H2, OR5H6, OR5I1, OR5K1, OR5K2, OR5K3, OR5K4, OR5L1, OR5L2, OR5M1, OR5M10, OR5M11, OR5M3, OR5M8, OR5M9, OR5P2, OR5P3, OR5T1, OR5T2, OR5T3, OR5V1, OR5W2, OR6A2, OR6B1, OR6B2, OR6B3, OR6C1, OR6C2, OR6C3, OR6C6, OR6C65, OR6C68, OR6C70, OR6C74, OR6C75, OR6C76, OR6F1, OR6K2, OR6K3, OR6K6, OR6M1, OR6N1, OR6N2, OR6P1, OR6Q1, OR6S1, OR6T1, OR6V1, OR6X1, OR6Y1, OR7A10, OR7A17, OR7A5, OR7C1, OR7C2, OR7D2, OR7D4, OR7E24, OR7G1, OR7G2, OR7G3, OR8A1, OR8B12, OR8B2, OR8B3, OR8B4, OR8B8, OR8D1, OR8D2, OR8D4, OR8G1, OR8G5, OR8H1, OR8H2, OR8H3, OR8I2, OR8J1, OR8J3, OR8K1, OR8K3, OR8S1, OR8U1, OR8U3, OR8U8, OR9A2, OR9A4, OR9G1, OR9G4, OR9G9, OR9I1, OR9K2, OR9Q1, ORAI1, ORAI2, ORAI3, OSCAR, OTOF, OTOP1, OTOP2, OTULINL, OXER1, OXGR1, P2RX2, P2RX3, P2RX5, P2RX6, P2RY10, P2RY11, P2RY14, P2RY4, P2RY6, P2RY8, PABIR3, PACC1, PAN3, PANX2, PANX3, PAQR4, PAQR6, PARM1, PARP11, PARP16, PCDH10, PCDH11X, PCDH11Y, PCDH12, PCDH15, PCDH18, PCDH19, PCDH20, PCDH7, PCDH8, PCDH9, PCDHAC2, PCDHB1, PCDHB10, PCDHB11, PCDHB12, PCDHB14, PCDHB15, PCDHB16, PCDHB2, PCDHB3, PCDHB4, PCDHB5, PCDHB6, PCDHB7, PCDHB8, PCDHB9, PCDHGC5, PCNX1, PCNX2, PCNX3, PDZK1IP1, PEAK3, PEAR1, PGAP4, PGAP6, PHETA1, PHLDB2, PI16, PIANP, PIEZO2, PIGP, PIGQ, PILRA, PILRB, PIRT, PKD1L1, PKD1L3, PKDREJ, PLAAT2, PLAAT4, PLD5, PLEKHB2, PLEKHM3, PLPP4, PLPP6, PLPP7, PLPPR1, PLPPR3, PLSCR4, PLVAP, PLXDC1, PLXDC2, PMEL, PNISR, PNLDC1, PODXL, PODXL2, POM121C, PRIMA1, PRLHR, PRND, PROKR1, PROKR2, PROM2, PRPH2, PRR7, PRRG1, PRRG2, PRRG3, PRRG4, PRRT1, PRRT2, PRRT3, PRRT4, PTAFR, PTCHD1, PTCHD3, PTGDR2, PTH2, PTH2R, PTTG1IP, PVRIG, PWWP2A, QRFP, QRFPR, QSOX2, QTMAN, R3HDM2, RABGAP1L, RADX, RAET1E, RAET1G, RALGAPA2, RCAN2, REDIC1, REEP3, REEP4, RELL1, RELT, RETREG1, RETREG2, RETREG3, RGR, RGS5, RGS9BP, RGSL1, RHBDD2, RHBDD3, RHBDF1, RHBDF2, RHBDL1, RHBDL3, RHCE, RHCG, RHD, RHEX, RIPOR1, RMC1, RMDN2, RMP64, RNFT2, ROBO3, ROBO4, ROM1, RPAP2, RPRD1B, RPRML, RRH, RTP1, RTP2, RTP3, RUFY2, RXFP1, RXFP2, RXFP3, RXFP4, S100A10, S1PR5, SAG, SARAF, SAXO6, SCARF2, SCIMP, SCN7A, SCN8A, SDC3, SDK1, SDK2, SDR42E2, SECTM1, SEL1L3, SELENOK, SELL, SELPLG, SEMA4B, SEMA4C, SEMA5A, SEMA5B, SEMA6B, SEMA6C, SEMA6D, SERF1A, SERINC4, SERINC5, SERPINA10, SERPINA9, SERTM1, SETD1B, SETD5, SEZ6, SEZ6L, SEZ6L2, SFTPC, SH3TC1, SHISA2, SHISA3, SHISA4, SHISA9, SHISAL1, SHISAL2B, SIDT1, SIDT2, SIGLEC10, SIGLEC11, SIGLEC12, SIGLEC15, SIGLEC5, SIGLEC8, SIGLEC9, SIGLECL1, SIRPB1, SIRPB2, SIRPG, SIT1, SLAMF1, SLAMF6, SLAMF7, SLAMF8, SLAMF9, SLC10A1, SLC10A3, SLC10A4, SLC10A6, SLC10A7, SLC12A8, SLC12A9, SLC13A4, SLC14A1, SLC14A2, SLC15A1, SLC15A4, SLC15A5, SLC16A10, SLC16A11, SLC16A12, SLC16A13, SLC16A14, SLC16A9, SLC17A1, SLC17A2, SLC17A4, SLC17A9, SLC18A3, SLC18B1, SLC20A2, SLC22A1, SLC22A10, SLC22A12, SLC22A13, SLC22A14, SLC22A15, SLC22A16, SLC22A2, SLC22A23, SLC22A24, SLC22A25, SLC22A31, SLC22A7, SLC22A9, SLC23A2, SLC23A3, SLC24A1, SLC24A2, SLC24A3, SLC24A4, SLC24A5, SLC26A11, SLC26A2, SLC26A4, SLC26A6, SLC26A7, SLC26A8, SLC26A9, SLC28A1, SLC28A2, SLC28A3, SLC29A4, SLC2A10, SLC2A11, SLC2A12, SLC2A14, SLC2A5, SLC2A7, SLC30A10, SLC31A1, SLC31A2, SLC33A2, SLC34A1, SLC34A3, SLC35A2, SLC35A5, SLC35D2, SLC35D3, SLC35D4, SLC35E4, SLC35F1, SLC35F2, SLC35F3, SLC35G1, SLC35G2, SLC35G3, SLC35G4, SLC35G5, SLC35G6, SLC36A2, SLC36A3, SLC37A1, SLC37A2, SLC37A3, SLC38A1, SLC38A12, SLC38A2, SLC38A5, SLC38A6, SLC38A8, SLC38A9, SLC39A11, SLC39A12, SLC39A2, SLC39A3, SLC39A5, SLC39A8, SLC3A2, SLC41A1, SLC41A2, SLC41A3, SLC43A1, SLC43A2, SLC44A2, SLC44A3, SLC44A4, SLC44A5, SLC45A1, SLC45A2, SLC45A4, SLC46A1, SLC46A2, SLC46A3, SLC47A2, SLC48A1, SLC49A4, SLC4A11, SLC4A3, SLC4A4, SLC4A7, SLC4A8, SLC4A9, SLC51B, SLC52A1, SLC52A2, SLC52A3, SLC5A1, SLC5A10, SLC5A11, SLC5A12, SLC5A2, SLC5A4, SLC5A5, SLC5A7, SLC5A8, SLC5A9, SLC60A1, SLC60A2, SLC66A3, SLC67A1, SLC67A2, SLC68A1, SLC6A11, SLC6A12, SLC6A13, SLC6A15, SLC6A16, SLC6A17, SLC6A18, SLC6A19, SLC6A20, SLC6A6, SLC71A2, SLC75A1, SLC7A6, SLC7A7, SLC9A2, SLC9A4, SLC9A5, SLC9A7, SLC9A8, SLC9A9, SLC9B1, SLC9C2, SLC9D1, SLCO1A2, SLCO1B1, SLCO1C1, SLCO3A1, SLCO4A1, SLCO4C1, SLCO5A1, SLCO6A1, SLFN12L, SLITRK1, SLITRK2, SLITRK3, SLITRK4, SLITRK5, SLITRK6, SLN, SMAGP, SMCO2, SMCO3, SMCO4, SMIM10, SMIM11, SMIM12, SMIM14, SMIM15, SMIM19, SMIM20, SMIM21, SMIM24, SMIM3, SMIM7, SMIM8, SMIM9, SMLR1, SMOC2, SMPD2, SNORC, SNX14, SNX29, SORCS1, SORCS2, SPACA1, SPAG11B, SPAM1, SPATA31D1, SPATA31E1, SPATA9, SPEM2, SPG11, SPIDR, SPINT1, SPNS2, SPPL2C, SPPL3, SPRED1, SPRY3, SPRY4, SPTSSB, SSMEM1, SSTR4, ST3GAL2, ST3GAL3, ST3GAL5, ST6GALNAC3, ST6GALNAC4, ST6GALNAC6, ST7, ST7L, ST8SIA1, ST8SIA5, STEAP4, STMN1, STRA6, STUM, SUCO, SUPT20H, SUSD1, SUSD3, SUSD4, SUSD5, SUSD6, SVOPL, SYNDIG1, SYNDIG1L, SYNE3, SYNE4, SYNGR3, SYNGR4, SYPL2, SYS1, TAAR2, TAAR5, TAAR6, TAAR8, TAAR9, TACSTD2, TAF1D, TAFA2, TANGO6, TAS1R1, TAS1R3, TAS2R1, TAS2R10, TAS2R13, TAS2R14, TAS2R19, TAS2R3, TAS2R30, TAS2R31, TAS2R38, TAS2R39, TAS2R4, TAS2R40, TAS2R41, TAS2R42, TAS2R43, TAS2R46, TAS2R5, TAS2R50, TAS2R60, TAS2R7, TAS2R8, TAS2R9, TBC1D19, TBC1D32, TBC1D5, TCTA, TCTN3, TECTA, TEDDM1, TENM2, TENM4, TEX10, TEX2, TEX28, TGFBR3, TGFBR3L, THSD1, THSD4, THSD7A, THSD7B, TIGIT, TIMD4, TLCD1, TLCD2, TLCD3A, TLCD4, TLCD5, TLR10, TLR5, TM2D1, TM2D3, TM4SF18, TM4SF19, TM4SF20, TM4SF4, TM4SF5, TM6SF1, TM7SF3, TMBIM1, TMC1, TMC2, TMC3, TMC4, TMC5, TMC7, TMCC1, TMCC2, TMCC3, TMCO2, TMCO4, TMCO5A, TMEFF1, TMEM100, TMEM101, TMEM106A, TMEM106B, TMEM107, TMEM108, TMEM116, TMEM119, TMEM120B, TMEM121, TMEM125, TMEM126B, TMEM127, TMEM128, TMEM129, TMEM130, TMEM131, TMEM132B, TMEM132D, TMEM132E, TMEM134, TMEM135, TMEM138, TMEM139, TMEM140, TMEM144, TMEM145, TMEM14A, TMEM14B, TMEM150A, TMEM150C, TMEM151A, TMEM151B, TMEM154, TMEM156, TMEM158, TMEM161B, TMEM163, TMEM164, TMEM170A, TMEM170B, TMEM171, TMEM174, TMEM175, TMEM177, TMEM178B, TMEM179, TMEM179B, TMEM18, TMEM181, TMEM182, TMEM183A, TMEM184B, TMEM184C, TMEM185A, TMEM185B, TMEM190, TMEM191B, TMEM192, TMEM196, TMEM198, TMEM200A, TMEM200B, TMEM200C, TMEM202, TMEM203, TMEM207, TMEM209, TMEM210, TMEM212, TMEM213, TMEM215, TMEM216, TMEM217, TMEM218, TMEM219, TMEM221, TMEM222, TMEM225, TMEM229B, TMEM231, TMEM232, TMEM233, TMEM234, TMEM236, TMEM237, TMEM238, TMEM242, TMEM243, TMEM244, TMEM245, TMEM248, TMEM25, TMEM252, TMEM254, TMEM255A, TMEM255B, TMEM259, TMEM26, TMEM260, TMEM266, TMEM267, TMEM270, TMEM273, TMEM278, TMEM35A, TMEM37, TMEM38A, TMEM39B, TMEM40, TMEM41B, TMEM43, TMEM44, TMEM45A, TMEM45B, TMEM47, TMEM51, TMEM52, TMEM52B, TMEM53, TMEM54, TMEM59, TMEM59L, TMEM60, TMEM61, TMEM62, TMEM63A, TMEM63B, TMEM64, TMEM67, TMEM68, TMEM69, TMEM71, TMEM72, TMEM74B, TMEM79, TMEM80, TMEM81, TMEM82, TMEM86A, TMEM86B, TMEM87B, TMEM88, TMEM89, TMEM92, TMEM94, TMEM95, TMEM97, TMEM9B, TMIE, TMIGD2, TMPPE, TMTC4, TMX4, TNFRSF13B, TNFRSF13C, TNMD, TP53I13, TPBG, TPBGL, TPCN1, TPCN2, TRABD2A, TRAM1L1, TRAM2, TRARG1, TRAT1, TRDN, TREM2, TREML1, TREML2, TREML4, TRHR, TRIL, TRIQK, TRPC6, TRPC7, TRPM1, TRPM2, TRPM5, TRPV4, TRPV5, TSBP1, TSLIG3B, TSPAN1, TSPAN10, TSPAN12, TSPAN14, TSPAN15, TSPAN16, TSPAN18, TSPAN19, TSPAN2, TSPAN3, TSPAN32, TSPAN4, TSPAN5, TSPAN6, TSPAN7, TSPAN9, TSPO2, TSPYL5, TTYH1, TTYH2, TTYH3, TVP23A, TVP23C, TXNDC15, TXNDC16, TYW1B, UBALD1, UGT2A2, ULBP2, UMODL1, UNC5A, UNC5B, UNC5C, UNC5CL, UNC5D, UNC93A, UPK1B, UPK3BL1, UQCC3, UQCC4, USH2A, UST, VANGL1, VANGL2, VASN, VEZT, VIPR1, VIPR2, VMA12, VMA21, VN1R1, VN1R2, VN1R4, VNN2, VSIG1, VSIG10, VSIG2, VSIG4, VSIG8, VSIR, VSTM1, VSTM2A, VSTM2L, VSTM4, VTCN1, WAC, WBP1, WBP1L, WDR26, WDR83OS, WDR90, WFDC11, WFDC9, XCR1, XG, XK, XKR3, XKR4, XKR5, XKR6, XKR7, XKR8, XKRX, YIPF7, YJEFN3, ZACN, ZAN, ZBED8L, ZCCHC2, ZDHHC1, ZDHHC11B, ZDHHC12, ZDHHC13, ZDHHC14, ZDHHC18, ZDHHC20, ZDHHC21, ZDHHC22, ZDHHC23, ZDHHC24, ZDHHC5, ZDHHC6, ZDHHC7, ZFTRAF1, ZFYVE27, ZMYM5, ZMYND12, ZP1, ZP2, ZP3, ZP4, ZPLD1
